Gene lists read by software from the paper's tables and supplementary files (Rummagene). Names were converted to human gene symbols, whatever the organism studied; row order is not kept.

Genes (290): AHR, ANKZF1, ARHGAP35, ARNT2, ATF3, ATMIN, BNC1, CAMTA2, CC2D1A, CEBPZ, CENPS, CENPT, CGGBP1, CLOCK, CPEB1, CREB1, CREB3L4, CREM, CSRNP1, CTCF, DDIT3, DEAF1, DLX6, DMTF1, DNTTIP1, DR1, E2F5, ELF1, ELF2, ELF3, ELF4, EMX2, ESRRB, ETV7, FBXL19, FEZF1, FLI1, FOXA1, FOXD3, FOXF2, FOXJ1, FOXM1, FOXP1, FOXP4, GABPA, GATA1, GATA2, GATA3, GATA6, GATAD2B, GBX2, GLI1, GLYR1, GMEB2, GPBP1, GPBP1L1, GRHL2, HAND2, HEY2, HIVEP2, HLX, HMG20A, HMG20B, HNF4A, HOXA11, HOXA13, HOXA3, HOXB2, HOXB3, HOXC10, HOXC9, HOXD1, HOXD8, HSF1, IRF3, IRX2, JDP2, KDM2B, KDM5A, LBX1, LCOR, LHX5, LIN28B, MAFG, MBD4, MBD6, MEF2C, MEIS1, MEIS2, MGA, MTERF3, MTERF4, NFE2L2, NFIB, NFIL3, NFKB1, NFYA, NFYC, NKX1-2, NKX2-4, NR1H3, NR2C2, NR6A1, NRL, OLIG2, OTX1, PA2G4, PAX6, PAX9, PBX3, PGR, PITX1, PLAGL2, POU3F2, PRDM16, PROX1, PURA, PURB, PURG, RAG1, RELA, REPIN1, REXO4, RFX4, RFX5, RFX7, RORB, RORC, RUNX2, RXRB, SALL1, SATB1, SATB2, SCAND3, SCMH1, SETDB1, SETDB2, SGSM2, SIM2, SIX3, SIX5, SMAD3, SMAD4, SON, SOX12, SOX18, SOX21, SOX30, SOX8, SOX9, SP110, SP3, SP5, SRCAP, STAT2, STAT5A, STAT6, TBPL1, TBX2, TBX20, TBX5, TCF20, TCF21, TCF4, TEAD2, TET2, TFAP2A, THAP1, THAP11, THAP12, THAP2, THAP4, THAP5, THAP6, THAP7, THAP8, THAP9, THRB, TIGD5, TIGD6, TIGD7, TLX1, TLX3, TP53, TSC22D1, WT1, XBP1, ZBED11, ZBED3, ZBTB1, ZBTB10, ZBTB16, ZBTB20, ZBTB25, ZBTB37, ZBTB38, ZBTB44, ZBTB45, ZBTB47, ZBTB7B, ZEB1, ZEB2, ZFP28, ZFP91, ZHX1, ZHX2, ZKSCAN3, ZKSCAN5, ZNF114, ZNF12, ZNF143, ZNF146, ZNF165, ZNF169, ZNF174, ZNF2, ZNF205, ZNF22, ZNF225, ZNF23, ZNF230, ZNF232, ZNF236, ZNF248, ZNF276, ZNF277, ZNF292, ZNF319, ZNF333, ZNF337, ZNF341, ZNF345, ZNF382, ZNF383, ZNF394, ZNF398, ZNF407, ZNF420, ZNF433, ZNF436, ZNF449, ZNF460, ZNF474, ZNF503, ZNF511, ZNF514, ZNF516, ZNF521, ZNF524, ZNF526, ZNF540, ZNF550, ZNF552, ZNF558, ZNF561, ZNF565, ZNF567, ZNF568, ZNF569, ZNF570, ZNF571, ZNF574, ZNF582, ZNF583, ZNF596, ZNF606, ZNF641, ZNF652, ZNF654, ZNF655, ZNF664, ZNF667, ZNF674, ZNF687, ZNF688, ZNF692, ZNF740, ZNF747, ZNF75A, ZNF75D, ZNF76, ZNF768, ZNF772, ZNF790, ZNF793, ZNF829, ZNF835, ZNF860, ZSCAN22, ZSCAN5A
Column: NIHMS1948219-supplement-2.xlsx-Dual_Motif_TFs-Table_1_List_of_TFs_with_Convergent_and_Divergent_antisense

Genes (228): ADD2, AHNAK, ALDOA, ALOX5AP, ANK1, ANP32B, APOC1, APOE, ATP5F1B, B2M, BASP1, BHLHE40, BLVRB, BNIP3, BST2, BTG1, BTG2, C1QBP, CAPRIN1, CAT, CAVIN1, CCT2, CCT3, CCT4, CCT5, CCT6A, CCT8, CD36, CD52, CD69, CD74, CDC20, CDK4, CDK6, CDT1, CEBPD, CENPF, CKS2, CLTC, CMBL, CORO1A, CREG1, CST7, CYBA, CYTL1, DDB1, DDI2, DNAJC9, DOCK1, EEF1B2, EEF1G, EEF2, EGR1, EIF2AK1, EIF3A, EIF4A1, EIF5A, ETS1, EVI2B, FADS1, FADS2, FBL, FBXO7, FCER1G, GADD45GIP1, GAPDH, GATA1, GFOD1, GLIPR1, GLRX5, GMPS, GYPC, H1-0, H1-2, H1-5, H2AC13, H2AZ1, H3C2, H4C3, HBA1, HBA2, HBB, HBD, HBG1, HBG2, HEBP1, HFE, HLA-A, HLA-B, HLA-C, HLA-E, HMGA1, HMGB1, HMGB2, HMGN2, HNRNPA1, HNRNPAB, HPRT1, HSP90AA1, HSP90AB1, HSPA8, HSPA9, HSPD1, ID2, IL1B, IL2RB, ILF2, IMPDH2, ITGA2B, ITGB2, KCNH2, KCNJ2, KLF1, KLF6, KLRB1, LAPTM4B, LCMT2, LCP1, LDHA, LDHB, LIMS1, LSP1, LTB, LTBP1, LYL1, MINPP1, MMRN1, MPC2, MPP1, MYC, MYO10, NCAPD2, NFE2, NKG7, NME1-NME2, NME4, NPM1, NUCLEOLIN, PCLAF, PDLIM1, PDZD8, PGK1, PNRC1, PPIA, PRDX2, PRKAR2B, PRKDC, PTMA, PTPRCAP, RAN, RAP1B, RAP2B, RCSD1, REXO2, RFK, RHAG, RNF130, RPL10, RPL10A, RPL12, RPL13, RPL13A, RPL14, RPL15, RPL23, RPL3, RPL32, RPL4, RPL5, RPL7, RPL7A, RPL8, RPL9, RPLP0, RPS10, RPS14, RPS16, RPS17, RPS19, RPS2, RPS27A, RPS3, RPS5, RPS6, RPSA, S100A11, SAMHD1, SCD, SELL, SEPTIN9, SF3B3, SLC25A3, SLC25A37, SLC25A5, SLC25A6, SLC39A3, SLC40A1, SORL1, SPTA1, ST13, STK17B, TALDO1, TFR2, TFRC, TMEM14B, TMEM14C, TMOD1, TMSB4X, TNFSF13B, TOP1, TRAP1, TRIM28, TRIM58, TSC22D1, TUBA1B, TUBA1C, TUBB, TUBB4B, TXNDC5, TYMS, TYROBP, UBE2C, UROD, VIM, YBX1, ZFP36, ZFP36L2, ZNF316
Column: NIHMS1948219-supplement-3.xlsx-GATA1_Sense_vs_Neg-Gene

Genes (280): ABCC1, ACER2, ACSL4, ACTG1, ACTN4, ADGRE2, AHNAK, AHR, AKAP12, ALDH1A1, ALDOC, ALOX5, ALS2, ANK1, ANXA1, APOC1, ARHGAP11A, ARHGAP18, ARHGDIB, ASAH1, ASPM, ATP5F1A, ATP6V0A2, B2M, BACE2, BCAT1, BMP2K, BTBD9, BTK, C12orf75, CALM2, CALM3, CAPG, CAPZB, CAST, CAVIN2, CD47, CD59, CD63, CD74, CD82, CD9, CDC42, CDK15, CDK6, CEBPD, CENPF, CKAP4, CKS2, CLC, CLIC1, CLU, CMA1, CNRIP1, COTL1, COX6C, CPA3, CREB3L2, CST3, CTSB, CTSD, CTSG, CTSW, CTSZ, DBI, DCBLD2, DDX5, DOCK11, DUSP6, EEF1A1, EEF1B2, EEF1G, ENO1, ENPP3, FADS2, FAM241A, FCER1G, FTL, GALC, GAPDH, GCSAML, GLIPR1, GLUL, GM2A, GNG2, GNPTAB, GNS, GRAP2, H1-0, H1-2, H1-3, H1-4, H1-5, H2AC12, H2AC13, H2AC14, H2AC16, H2AC17, H3C2, H3C3, H4C3, H4C6, HBA1, HBG1, HBG2, HDC, HLA-DMA, HLA-DPA1, HLA-DRB1, HLA-DRB5, HMGB1, HMGB2, HNRNPA1, HNRNPA2B1, HNRNPA3, HNRNPK, HPGD, HPGDS, HS2ST1, HS3ST1, HS6ST1, HSD17B4, HSP90AA1, HSP90B1, HSPA8, IER3, IFITM1, IGFL2, IL33R, ILF3, IQGAP2, ITGA2B, ITGA4, KIT, KLRB1, KPNA2, KRT1, LAPTM5, LCP1, LDHA, LDHB, LGALS1, LGALS3, LMO4, LRRK1, LSP1, LTB, MAST4, MKI67, MOB1A, MORF4L1, MPP1, MS4A2, MSN, MT2A, MTCL2, NCOA4, NDST2, NFKBIA, NHSL3, NICOL1, NOPCHAP1, NPC2, NPM1, NSD2, NUCB1, OAZ1, P2RX1, PABPC1, PAG1, PALM2AKAP2, PDLIM5, PEPD, PKM, PLAC8, PPM1H, PRDX1, PRDX6, PRG2, PRKCB, PSAP, PTGS2, PTPRCAP, PTTG1, RAB27B, RAC2, RACK1, RAD21, RAPGEF2, RHEX, RNF130, RPAP2, RPL10, RPL11, RPL13, RPL14, RPL15, RPL19, RPL26, RPL27, RPL28, RPL29, RPL3, RPL32, RPL34, RPL35A, RPL36, RPL41, RPL6, RPL7, RPL7A, RPL8, RPL9, RPS10, RPS14, RPS15, RPS15A, RPS16, RPS19, RPS24, RPS27, RPS27A, RPS29, RPS3, RPS3A, RPS4X, RPS9, RPSA, S100A4, S100A6, SAMSN1, SEMA7A, SEPTIN11, SERF2, SET, SIGLEC6, SLC18A2, SLC24A3, SLC45A3, SLC5A3, SMAD2, SOD2, SPN, SPRED1, SPTA1, SRI, SSR4, ST8SIA6, STMN1, STON2, STT3A, STXBP5, SUB1, SUMO2, TAGLN2, TCEA1, TESPA1, TFRC, TIMP3, TMBIM6, TMPO, TMSB4X, TOP2A, TPGS2, TPM3, TPM4, TPSAB1, TPSB2, TPSD1, TPSG1, TSC22D1, TUBB, UBE2C, USP48, VAT1, VIM, VWA5A, YWHAE, ZEB2, ZNRF1
Column: NIHMS1948219-supplement-3.xlsx-GATA1as_vs_Neg-gene

Genes (375): ABHD2, ACSL4, ACTG1, ACTN4, ACTR3, ADD2, ADGRE2, AHNAK, AHSP, AKAP12, ALDH1A1, ALOX5, ALS2, ANK1, ANKRD27, ANXA1, APOC1, APOE, ARG2, ARHGAP11A, ARHGAP18, ARL6IP1, ARPC2, ASAH1, ASPM, ATP2A2, ATP5F1A, ATP5IF1, ATP5MC2, ATP5MC3, ATP6V0A2, B2M, BACE2, BCAT1, BLVRA, BLVRB, BMP2K, BSG, BTBD9, BTK, CALM2, CALM3, CANX, CAPG, CAPN1, CAPRIN1, CAPZB, CAVIN2, CBX5, CCNA2, CCNB1, CCNB2, CCT4, CCT5, CCT6A, CD164, CD36, CD47, CD59, CD63, CD82, CD9, CDC20, CDC42, CDK1, CDK6, CENPF, CHD4, CKAP4, CKAP5, CKS2, CLIC1, CLTC, CLU, CMA1, CNRIP1, CORO1C, COX4I1, COX6C, CPA3, CREB3L2, CSDE1, CTSD, CTSG, CTSZ, DBI, DCAF7, DDX5, DEK, DOCK11, DUT, DYNLRB1, EGFL7, EIF2AK1, EIF3A, EIF3C, EIF4B, EIF4G1, EIF4G2, ELK4, ENO1, ENPP3, EPS15, EZR, FADS2, FAM178B, FAM241A, FECH, FRK, GAPDH, GATA1, GM2A, GNG2, GNPTAB, GNS, GRAP2, GSPT1, GSTO1, H1-0, H1-2, H1-3, H1-4, H1-5, H2AC11, H2AC12, H2AC13, H2AC14, H2AC16, H2AC17, H2AC8, H2AX, H2AZ2, H3-3A, H3C10, H3C15, H3C2, H3C3, H3C4, H4C3, H4C6, HBA1, HBA2, HBB, HBD, HBG1, HBG2, HDC, HDGF, HELLS, HLA-DPA1, HMGA1, HMGB1, HMGB2, HMGN1, HNRNPA1, HNRNPA2B1, HNRNPA3, HNRNPAB, HNRNPC, HNRNPK, HNRNPL, HNRNPU, HNRNPUL1, HPGD, HS3ST1, HSP90AA1, HSP90AB1, HSP90B1, HSPA8, HSPD1, IER3, IL33R, ILF3, IQGAP1, IQGAP2, ITGA2B, ITGA4, ITGB1, JPT1, KCNH2, KCNQ1, KHDRBS1, KIF11, KIT, KLF1, KLRB1, KNL1, KPNA2, KRT1, LAPTM5, LDHA, LDHB, LGALS3, LIMS1, LRPPRC, LRRK1, LSP1, LUC7L2, MAPK1IP1L, MATR3, METAP2, MINPP1, MKI67, MOB1A, MPC2, MPP1, MS4A2, MSN, MT2A, MTCL2, MYB, MYH10, NAP1L1, NASP, NCOA4, NDST2, NDUFC2, NFE2, NFIA, NIBAN2, NME2, NME4, NONO, NOPCHAP1, NPM1, NSD2, NUCB1, NUCKS1, NUDT4, OAT, PAICS, PALM2AKAP2, PCLAF, PCNA, PDS5A, PDZD8, PEPD, PIP4K2A, PKM, PNN, PPIA, PPM1H, PPP1CC, PRDX1, PRG2, PRKAR2B, PRKCB, PRKDC, PRR11, PRRC2A, PSAP, PTGES3, PTMA, PTP4A2, PTPRCAP, PTTG1, RAB27B, RAC2, RAD21, RALB, RAP1B, RAPGEF2, RBBP4, RBMX, RHAG, RHEX, RHOA, RIF1, RPAP2, RPL10, RPL15, RPL17, RPL19, RPL23, RPL26, RPL27, RPL28, RPL3, RPL34, RPL36A, RPL37A, RPL6, RPL7, RPL8, RPS10, RPS16, RPS17, RPS19, RPS20, RPS24, RPS27A, RPS3, RPS9, RPSA, RRBP1, RRM2, S100A4, S100A6, SAMSN1, SEMA7A, SEPTIN11, SERF2, SET, SF3B1, SIGLEC6, SLC12A6, SLC18A2, SLC25A37, SLC40A1, SLC45A3, SMC1A, SMC4, SNRPD1, SNRPD2, SNRPG, SOD2, SPN, SPRED1, SPTA1, SPTB, SRI, SRRM2, SRSF2, ST13, ST8SIA6, STK24, STMN1, STON2, STT3A, SUB1, SUPT16H, TAF15, TAGLN2, TCEA1, TESPA1, TFR2, TFRC, TMBIM6, TMEM14C, TMOD1, TMPO, TMSB4X, TOP2A, TPGS2, TPM3, TPM4, TPSAB1, TPSB2, TPSD1, TPX2, TSC22D1, TUBA1B, TUBA1C, TUBB, TUBB4B, TYMS, UBA52, UBE2C, UBE2I, UBE2V1, UBL5, UQCRQ, UROD, USP48, VAPA, VPS37B, VWA5A, XPO1, XRCC2, XRCC6, YBX1, YWHAE, ZBTB37, ZDHHC2, ZEB2
Column: NIHMS1948219-supplement-3.xlsx-Both_vs_Neg-Gene

Genes (356): ABCC1, ACER2, ACSL4, ACTG1, ACTN4, ADGRE2, ADRB2, AHNAK, AHR, AKAP1, AKAP12, ALDH1A1, ALDOA, ALOX5, ALOX5AP, ALS2, ANKRD36, ANP32B, ANXA1, ANXA11, APOBR, APOOL, ARF3, ARHGAP18, ARHGDIB, ARHGEF6, ARID5B, ARPC2, ASAH1, ATP5F1A, ATP5MC3, ATP6V0A2, B4GALT1, BACE2, BLVRB, BNIP3, BTBD9, BTF3, BTG2, BTK, CALM2, CALM3, CAP1, CAPG, CAPZB, CAST, CAT, CBL, CD36, CD37, CD44, CD47, CD52, CD59, CD63, CD69, CD74, CD82, CD84, CD9, CDC42, CDC42SE1, CDK15, CDK6, CHCHD2, CKAP4, CLDN11, CLIC1, CLU, CMA1, CNRIP1, COX4I1, CPA3, CREB3L2, CRIP1, CTDSP2, CTSB, CTSD, CTSG, CXCL14, DBI, DCBLD2, DDX5, DENND1B, DERL2, DNMT3A, DOCK10, DOCK11, DUSP6, EEF1A1, EEF1B2, EEF1G, EEF2, EGR1, EGR3, EIF4A1, ENO1, ENPP3, ENTHD1, EPAS1, EXT1, EYA1, FAM241A, FCER1G, FOSB, FRK, FTL, GAB2, GAPDH, GATA1, GCSAML, GFOD1, GLUL, GM2A, GNG2, GNPTAB, GNS, GPI, GRAP2, GRN, HBA1, HBA2, HBB, HBD, HBG2, HDC, HNRNPA1, HNRNPA3, HPGD, HPGDS, HS3ST1, HS6ST1, HSP90AA1, HSP90AB1, HSPA4, HSPA8, HSPD1, ID2, IER3, IFITM2, IL33R, IMPDH2, INTU, IQGAP1, IQGAP2, IRF2BPL, ITGA2B, ITM2B, KAT7, KCNJ15, KCNJ3, KCNQ1, KIAA0825, KIT, KLF1, KLF6, KRT1, LAPTM4A, LAPTM5, LCMT2, LCP1, LDHA, LDHB, LGALS1, LGALS3, LIF, LIPH, LMO4, LRRC69, LRRK1, LTC4S, MARCHF6, MAST4, MIF, MINPP1, MOB1A, MS4A2, MSN, MT2A, MTCL2, MYC, MYO10, NACA, NCOA4, NDFIP2, NDST2, NEUROD1, NEUROD2, NHSL3, NICOL1, NKG7, NME1-NME2, NONO, NOPCHAP1, NPC2, NPM1, P2RX1, PABPC1, PAG1, PALM2AKAP2, PAN3, PARP4, PDLIM5, PEPD, PGD, PGK1, PKM, PLEK, PLEKHA3, PPM1H, PPM1K, PRDX1, PRG2, PRKAR1A, PRKAR2B, PRKCB, PRRG3, PSAP, PTEN, PTGER4, PTGS2, RAB37, RAC2, RACK1, RAD21, RAPGEF2, RBBP4, REL, RGS13, RHEX, RNF130, RNF213, RPAP2, RPL10, RPL10A, RPL11, RPL12, RPL13, RPL13A, RPL14, RPL15, RPL17, RPL18, RPL18A, RPL19, RPL23A, RPL26, RPL27, RPL28, RPL29, RPL3, RPL32, RPL34, RPL35A, RPL36, RPL4, RPL41, RPL5, RPL6, RPL7, RPL7A, RPL8, RPL9, RPLP0, RPLP1, RPS10, RPS12, RPS14, RPS15, RPS15A, RPS16, RPS17, RPS18, RPS19, RPS2, RPS23, RPS27, RPS27A, RPS29, RPS3, RPS3A, RPS4X, RPS5, RPS6, RPS7, RPS8, RPS9, RPSA, S100A11, S100A4, S100A6, SAMSN1, SCYL3, SELL, SEMA4D, SEMA7A, SENP5, SEPTIN9, SERF2, SIGLEC6, SLC18A2, SLC24A3, SLC25A6, SLC30A10, SLC40A1, SLC45A3, SLC5A3, SLFN5, SMAD2, SPATA17, SPN, SPRED1, SRGN, SRI, SSR4, STAG2, STMN1, STT3A, STXBP5, SUB1, SUMO2, TAGLN2, TENT5A, TESPA1, TFRC, TGFBR2, THBS1, TKT, TMBIM6, TMEM154, TNFSF10, TNFSF13B, TPI1, TPM3, TPM4, TPSAB1, TPSB2, TPSD1, TPSG1, TPT1, TRIB2, TSPO, TTN, UBE2N, USP48, VIM, VWA5A, YBX1, YWHAZ, ZBTB20, ZC3HAV1, ZFP36, ZNF121, ZNF316, ZNF652, ZNRF1
Column: NIHMS1948219-supplement-3.xlsx-GATA1_sense_vs_antisense-Gene

Genes (754): ABCE1, ACAT1, ACSL4, ACTB, ACTG1, ADD2, ADGRE2, ADISSP, AHCY, AHNAK, AHR, AHSP, AKAP12, AKAP13, AKR1C3, ALAS1, ALOX5, ALOX5AP, ALYREF, AMD1, ANK1, ANP32B, ANTXR2, ANXA1, ANXA11, AP2S1, APEX1, APLP2, APOBR, APOC1, APOE, APRT, AQP3, ARG2, ARHGDIB, ARHGEF6, ASF1A, ATG3, ATP5F1A, ATP5F1B, ATP5IF1, ATP5MC1, ATP5MC2, ATP5MC3, ATP5MJ, ATP5PO, B2M, BACE2, BCL11A, BHLHE40, BLVRA, BLVRB, BNIP3, BSG, BST2, BTF3, BTG1, BTG2, BZW2, C12orf75, C1QBP, C21orf91, C8orf88, CACYBP, CALM1, CAMK1, CAPG, CAPRIN1, CAT, CAVIN2, CBL, CCL2, CCNG1, CCT2, CCT3, CCT4, CCT5, CCT6A, CCT8, CD164, CD300A, CD36, CD37, CD48, CD52, CD53, CD63, CD69, CD74, CD82, CD84, CD9, CDK6, CDT1, CENPF, CHST2, CITED2, CKAP4, CKS2, CLC, CLIC1, CLNS1A, CLSTN3, CLTC, CLU, CMA1, CMBL, CORO1A, COX4I1, COX5A, COX7C, CPA3, CPNE3, CPOX, CRACD, CREG1, CRIP1, CSDE1, CSF2RB, CST7, CTSD, CYBA, CYBRD1, CYC1, CYP7B1, CYTH4, CYTL1, DARS1, DBI, DDAH2, DDB1, DDI2, DDX1, DECR1, DENND1B, DNAJA4, DNPH1, DOCK10, DOCK8, DUSP6, DUT, EBPL, ECH1, EEF1A1, EEF1B2, EEF1D, EEF1G, EEF2, EEIG1, EGFL7, EGR1, EGR3, EIF2AK1, EIF2S3, EIF3A, EIF3C, EIF3D, EIF3E, EIF3F, EIF3H, EIF3I, EIF3L, EIF3M, EIF4A1, EIF4B, EIF4EBP1, EIF4G1, EIF5A, EIF5B, ELF1, ENG, ENPP3, ENTHD1, ENY2, EPAS1, EPCAM, EPOR, EPRS1, EPS15, EREG, ERH, ESD, ESYT1, ETFA, EVI2B, EXT1, FADS2, FAM117A, FAM162A, FAM174B, FAM178B, FAM216A, FAM89A, FBL, FBXO7, FCER1A, FCER1G, FCGR2B, FCGRT, FECH, FKBP4, FKBP5, FN3K, FOSL2, FRY, FXYD5, G3BP1, GAB2, GABARAP, GADD45GIP1, GAPDH, GAR1, GATA1, GCSAML, GDI2, GLRX, GLRX5, GLUL, GM2A, GMFG, GMPS, GNLY, GPI, GPR183, GPR65, GPRC5C, GPSM3, GRAP2, GRSF1, GSPT1, GSTM3, GSTO1, GSTP1, GYPC, H1-0, H1-2, H1-3, H1-5, H2AC13, H2AC8, H2AZ1, H2AZ2, H3-3B, H3C10, H3C11, H3C2, H3C3, H4C3, H4C6, HADH, HADHA, HBA1, HBA2, HBB, HBD, HBG1, HBG2, HBQ1, HCST, HDAC2, HDC, HDGF, HEBP1, HIF1A, HINT1, HK1, HLA-A, HLA-B, HLA-C, HLA-DRA, HLA-E, HMBS, HMGA1, HMGB1, HMGB2, HMGN1, HNRNPA1, HNRNPA2B1, HNRNPA3, HNRNPAB, HNRNPC, HNRNPF, HNRNPU, HPCAL1, HPGD, HPGDS, HPRT1, HS6ST1, HSP90AA1, HSP90AB1, HSPA1A, HSPA8, HSPA9, HSPD1, HSPE1, IARS1, ICAM1, ICAM3, ID2, IDH2, IDS, IER2, IER3, IFITM1, IFITM2, IGFL2, IL10RA, IL13, IL17RB, IL1B, IL33R, IL9R, ILF2, IMPDH2, IQGAP1, IRF6, ITGAM, ITGAX, ITGB1, ITGB2, ITM2B, JUNB, JUND, KCNH2, KCNQ1, KEL, KHDRBS1, KIT, KLF1, KLF2, KLF3, KLF6, KLRB1, KPNB1, KRT1, LAPTM4A, LAPTM4B, LAPTM5, LARS1, LAT, LAT2, LAX1, LCP1, LCP2, LDB1, LDHB, LGALS1, LIF, LIMD2, LIMS1, LMO2, LMO4, LPCAT2, LRPPRC, LRRC58, LRRK1, LSM5, LSM7, LTC4S, LXN, MAD1L1, MAP2K2, MARCKSL1, MATR3, MCM2, MCM4, MCM6, MED28, METAP2, METRNL, MIMS2, MINPP1, MMADHC, MOB1B, MPC2, MPP1, MPST, MRPL12, MRPL3, MRPL37, MRPS15, MRPS24, MRPS30, MS4A2, MT1F, MTHFR, MYB, MYC, MYH10, MYH9, MYL12A, MYL6, MZT2B, NACA, NAMPT, NAP1L1, NASP, NCAPD2, NDFIP1, NDFIP2, NDUFAB1, NDUFB6, NDUFB9, NDUFS5, NDUFS8, NDUFV1, NEDD9, NFATC3, NFIA, NHERF1, NHP2, NICOL1, NKG7, NME1-NME2, NME2, NME4, NOB1, NONO, NOP58, NPC2, NPM1, NPW, NR4A1, NR4A3, NRDC, NTRK1, NUCKS1, NUCLEOLIN, OLA1, ORC4, OSM, PA2G4, PABPC1, PABPC4, PABPN1, PAG1, PAICS, PAIP2, PALM2AKAP2, PARP1, PCCB, PCLAF, PDCD4, PDK3, PDLIM1, PDS5A, PDZD8, PEBP1, PGRMC2, PHF6, PHLDA1, PIM1, PIM2, PIP4K2A, PKLR, PLA2G12A, PLAAT4, PLEKHF2, PLP2, PLPP1, PLXND1, PNN, PNP, POLR1A, POLR1D, POLR2E, PPA1, PPA2, PPIA, PPP1CC, PPP1R14B, PPP1R18, PRDX2, PRDX3, PRF1, PRG2, PRKAR2B, PRKCB, PRKDC, PRMT2IP, PRNP, PRPF8, PRSS57, PSMA1, PSMF1, PTGDR2, PTGER4, PTGES3, PTGS2, PTK7, PTMA, PTPN6, PTPRC, PTPRCAP, PYCARD, RAB10, RAB37, RAB3D, RABAC1, RAC2, RACK1, RALBP1, RAN, RANBP9, RAP1B, RASSF5, RBBP4, RBMX, RBX1, RCSD1, REXO2, RFK, RGS19, RGS2, RHAG, RHBDD2, RHEX, RIF1, RNASE1, RNASEK, RNF24, RPL10, RPL10A, RPL11, RPL12, RPL13, RPL13A, RPL14, RPL15, RPL17, RPL18, RPL18A, RPL19, RPL21, RPL22, RPL22L1, RPL23, RPL23A, RPL24, RPL26, RPL27, RPL27A, RPL28, RPL29, RPL3, RPL30, RPL31, RPL32, RPL34, RPL35, RPL35A, RPL36, RPL36A, RPL37, RPL37A, RPL38, RPL39, RPL4, RPL41, RPL5, RPL6, RPL7, RPL7A, RPL8, RPL9, RPLP0, RPLP1, RPLP2, RPS10, RPS10-NUDT3, RPS11, RPS12, RPS13, RPS14, RPS15, RPS15A, RPS16, RPS17, RPS18, RPS19, RPS2, RPS20, RPS21, RPS23, RPS24, RPS25, RPS26, RPS27, RPS27A, RPS28, RPS29, RPS3, RPS3A, RPS4X, RPS5, RPS6, RPS7, RPS8, RPS9, RPSA, RREB1, RSL1D1, RTRAF, RUVBL2, S100A10, S100A11, S1PR1, SAMSN1, SAT1, SCD, SELENOH, SELL, SELPLG, SEMA4D, SEMA7A, SEPTIN9, SERBP1, SERF2, SERINC1, SET, SF3B1, SFPQ, SGK1, SH3BGRL3, SIGLEC6, SKAP1, SKIC3, SLC12A6, SLC18A2, SLC24A3, SLC25A3, SLC25A37, SLC25A5, SLC25A6, SLC2A3, SLC39A3, SLC39A8, SLC40A1, SLC45A3, SLFN5, SMARCC1, SMIM10, SMIM3, SNCA, SNRPA, SNRPC, SNRPD1, SNRPD2, SNRPD3, SNRPE, SNRPF, SNRPG, SNX3, SOCS1, SPATC1L, SPI1, SPRED1, SPTA1, SPTLC3, SRGN, SRP72, SRSF2, SRSF3, SSB, SSRP1, ST13, ST3GAL4, STAP1, STOM, STXBP5, SUMO3, SUPT16H, SWAP70, SYNGR1, SYTL3, TAF15, TAF9, TBCA, TCEA1, TENT5A, TESPA1, TEX15, TFDP1, TFR2, TFRC, TGFB1, TGFBR2, TGM2, THOC3, TIMM13, TIMP1, TIMP3, TKT, TMEM14B, TMEM14C, TMEM154, TMOD1, TMSB10, TMSB4X, TNFAIP3, TNFSF10, TOMM20, TOMM5, TOMM6, TOP1, TPGS2, TPM4, TPR, TPSAB1, TPSB2, TPSD1, TPSG1, TRAP1, TRIM28, TRIM58, TSC22D1, TSR1, TST, TTLL12, TTN, TUBA1A, TUBA1C, TUFM, TXN, TXN2, TXNDC5, TYMS, TYROBP, UBA2, UBA52, UBAC1, UBE2V1, UQCC2, UQCRB, UQCRH, UROD, USP14, UXT, VDAC2, VIM, VPS37B, VSIR, VWA5A, WAPL, XK, XRCC5, XRCC6, YBX1, YBX3, YWHAE, ZDHHC2, ZFP36, ZFP36L2, ZNF706
Column: NIHMS1948219-supplement-3.xlsx-GATA2_sense_vs_antisense-Gene

Genes (118): ABHD17A, ADGRG1, AHR, AKR1C3, ALOX5AP, APMAP, AREG, ASCL2, BTG1, BTG2, CCL4, CCL4L1, CCL5, CD2, CD247, CD3E, CD52, CD69, CD74, CD99, CLIC3, COTL1, CRIP1, CST7, CTSD, CX3CR1, CYBA, DBI, DUSP1, DUSP2, EEF1A1, EEF1B2, EFHD2, EGR1, FCGR3A, FCRL6, FGFBP2, FOS, FXYD5, GNG2, GNLY, GPR183, GZMA, GZMB, GZMH, GZMK, GZMM, HLA-A, HLA-DRA, HLA-DRB1, IER2, IGF2R, IGFBP4, IGFBP7, IL7R, ITGB2, JUN, JUND, KLRC1, LAPTM5, LGALS1, LTB, MCUB, METRNL, MYOM2, NFKBIA, NFKBIZ, NHERF1, NKG7, NME2, NOP53, PABPC1, PDCD4, PDE4B, PLEK, PRF1, PRSS23, PTGDS, RAC2, RPL10A, RPL11, RPL13, RPL13A, RPL17, RPL18A, RPL36, RPL36A, RPL8, RPLP0, RPLP1, RPS12, RPS18, RPS19, RPS2, RPS24, RPS4X, RPS8, RPS9, RPSA, S100A10, S100A4, S1PR5, SELL, SOCS1, SOCS3, SPON2, TAGLN2, TBX21, TC2N, TCF7, TENT5C, TPT1, TSC22D3, TTC38, XCL1, XCL2, ZEB2, ZFP36L2
Column: NIHMS1948219-supplement-6.xlsx-AHR_antisense_vs_Neg-Unnamed_6

Genes (378): ABHD17A, ABI3, ACTB, ACTG1, ADGRG1, ADRB2, AGTRAP, AHNAK, AHR, AIF1, AKR1C3, ALOX5AP, ANP32B, ANXA5, APMAP, AREG, ARHGEF3, ARL4C, ARL6IP1, ARPC2, ARPC5L, ASCL2, ATP5MC2, ATP6V0E1, B2M, BATF, BHLHE40, BLOC1S1, BRI3, BTF3, BTG2, C12orf75, C1orf21, CALM1, CALM2, CAPG, CARD16, CAST, CAT, CCDC85B, CCL3, CCL4, CCL4L1, CCL5, CCND3, CCNI, CCR7, CD160, CD2, CD247, CD52, CD53, CD68, CD69, CD74, CD81, CD99, CDK6, CEBPD, CFL1, CHST2, CISD3, CLEC2B, CLIC3, CNN2, COTL1, CRIP1, CST3, CST7, CTSC, CTSD, CTSS, CTSW, CTSZ, CX3CR1, CYBA, CYRIB, DAB2, DBI, DENND2D, DHRS7, DOK2, DUSP1, DUSP2, EEF1A1, EEF1B2, EEF1G, EEF2, EFHD2, EGR1, EIF2S3, EIF3E, EIF3H, EIF3L, EVL, F2R, FCGR3A, FCMR, FCRL6, FGFBP2, FGR, FKBP11, FLNA, FOS, FTH1, FTL, FUT7, FXYD5, FXYD7, FYN, GAPDH, GATA3, GIMAP4, GIMAP7, GNAQ, GNAS, GNG2, GNLY, GNPTAB, GPR183, GPX1, GRN, GZMA, GZMB, GZMH, GZMK, GZMM, H1-0, H1-10, H2AC19, HBA1, HBA2, HCST, HINT1, HLA-A, HLA-C, HLA-DMA, HLA-DPA1, HLA-DPB1, HLA-DQA1, HLA-DQB1, HLA-DRA, HLA-DRB1, HLA-DRB5, HLA-E, HMOX2, HNRNPA1, HOPX, HSP90AB1, ICAM2, IER2, IFI27L2, IFI30, IFITM1, IFITM3, IGF2R, IGFBP4, IGFBP7, IL2RG, IL7R, IRF8, ITGB2, ITM2C, JAZF1, JUN, JUND, KIR2DL3, KIR3DL1, KLF6, KLRF1, LAIR2, LAPTM5, LBH, LCK, LCP1, LDHB, LGALS3, LITAF, LPCAT1, LST1, LTB, LYZ, MAPK1, MATK, MCUB, MDFIC, METRNL, MIEN1, MSN, MT2A, MYADM, MYL12A, MYL12B, MYOM2, NACA, NAP1L1, NCR3, NDUFB2, NDUFB7, NFKBIA, NFKBIZ, NHERF1, NKG7, NME2, NOP53, NPM1, OSTF1, PABPC1, PDE4B, PDIA3, PECAM1, PFN1, PGAM1, PKM, PLAAT4, PLEK, PLEKHF1, PLP2, POLR3GL, PPP1CA, PPP1R14B, PPP1R15A, PPP1R18, PRDM1, PREX1, PRF1, PRKCH, PRSS23, PSAP, PTGDS, PTGER2, PTPN4, PTPRC, PTPRCAP, RAB32, RAC2, RACK1, RAP1B, RASA3, RASSF1, RGS10, RHOB, RHOC, RNF130, RORA, RPL10, RPL10A, RPL11, RPL12, RPL13, RPL13A, RPL15, RPL17, RPL18, RPL18A, RPL19, RPL22, RPL23, RPL24, RPL26, RPL28, RPL29, RPL3, RPL31, RPL32, RPL34, RPL35, RPL35A, RPL36, RPL36A, RPL37, RPL39, RPL4, RPL5, RPL6, RPL7, RPL8, RPL9, RPLP0, RPLP1, RPS10, RPS10-NUDT3, RPS11, RPS12, RPS13, RPS15A, RPS17, RPS18, RPS19, RPS2, RPS20, RPS21, RPS23, RPS24, RPS25, RPS28, RPS3, RPS3A, RPS4X, RPS4Y1, RPS5, RPS6, RPS7, RPS8, RPS9, RPSA, RSL1D1, RUNX3, S100A10, S100A4, S100A6, S1PR5, SAMD3, SASH3, SAT1, SELENOT, SELENOW, SELL, SELPLG, SERF2, SERPINB1, SH2D1B, SH2D2A, SH3BGRL3, SLC25A6, SLC2A3, SMIM24, SNX3, SOCS1, SOCS3, SORL1, SOX4, SPI1, SPINK2, SPINT2, SPN, SPON2, STAT4, STK10, STXBP2, SYNE2, SYPL1, TAGLN2, TALDO1, TBC1D10C, TBX21, TCF7, TGFB1, TGFBR3, TIMP2, TKT, TLE5, TMA7, TMEM109, TMEM123, TMEM14C, TMSB10, TMSB4X, TNFRSF18, TPT1, TSC22D3, TSEN54, TTC38, TUBA1A, TYROBP, UBB, UNC93B1, VAMP2, VIM, VPS37B, XBP1, XCL1, XCL2, YWHAH, ZAP70, ZEB2, ZFP36, ZFP36L2
Column: NIHMS1948219-supplement-6.xlsx-AHR_sense_vs_Neg-Unnamed_6

Genes (24): AHR, ASCL2, BATF, BHLHE40, CEBPD, EGR1, FOS, GATA3, IRF8, JAZF1, JUN, JUND, KLF6, NME2, PRDM1, RORA, RUNX3, SOX4, SPI1, STAT4, TBX21, TCF7, XBP1, ZEB2
Column: NIHMS1948219-supplement-6.xlsx-AHR_sense_vs_Neg-Unnamed_7

Genes (59): AHNAK, ANXA1, ARHGAP15, ARL4C, CCT4, CFLAR, CRIP1, DAZAP2, DDX3X, DEK, DUSP1, EGR1, EZR, FXYD5, GAPDH, GBP2, GIMAP6, GSN, HLA-DRA, HMGB1, HSPA1B, IARS1, ICAM2, IFITM2, IL4I1, JUN, KIT, KRT81, MPZL3, NR4A1, OGA, PDS5A, PREX1, PRNP, PSIP1, PTMA, RAB14, RLIM, RORC, RPL19, RPS24, RPS26, S100A4, SELL, SFT2D2, SLA, SMURF2, SPINK2, SRSF5, SRSF9, TARP, TGM2, TLN1, TOMM70, TOX, TTN, TXK, VIM, XRCC5
Column: NIHMS1948219-supplement-7.xlsx-RORgT_Sense_vs_AS_markers-Unnamed_6

Paper: PMC10842785 (part 2 of 2)
